Paper: PMC9019638
Gene lists read by software from the paper's tables and supplementary files (Rummagene). Names were converted to human gene symbols, whatever the organism studied; row order is not kept.

Column: Table_6.XLS-Tst_2_vs_Tst_1-Unnamed_3
Caption: In addition, DAVID was also used to examine which mRNA-mRNA interaction networks were enriched (**Supplementary File 6**)  Interaction networks of DE unigenes in each comparable group  Click here for additional data file
Genes (1243): DUSP10 UFD1 HSPG2 DPYSL2 HSD17B10 SENP2 CCT5 CCKBR TOLLIP SSPN ITGB2 BIRC3 CDC7 PLOD1 MCM4 NBR1 SMPD1 GNE DHCR7 RETSAT RB1CC1 GEMIN7 BCAT2 BDP1 KIF23 B4GALT1 WIPF1 MTOR IQGAP2 PLPP3 AKAP3 RPGRIP1 PLA2G4E VTI1B PLCD4 EHD1 SERPINA5 CAST SH2B3 IDS NR1H2 VEGFC SRP54 GUSB CPSF1 UQCRB PPP2R1A TNC EHMT2 IGF1R EPHX2 SDHC C1S VAMP3 CAPZA2 EXOSC4 COL6A1 NFKB1 CYLD CYB5A TOP3A BUB1 DGKE RPL8 EPRS1 SNAPC3 ARCN1 PAFAH1B2 NDUFA9 PYCR1 COPG1 PDHB BBS4 OS9 JUN ACP6 CACNB4 INSR C1GALT1 GNAQ COL1A2 GNAI2 WAPL TPR DBF4 SYVN1 ATF4 GTF2F2 CD34 PRP4K IGFBP4 TGFB3 HDAC11 GSR ATP5F1A MAP3K7 GTF2H1 ADSL CEP164 BPNT1 IDH3A HSPD1 PDP1 PMPCB NCK1 SDC2 GHR TUBA4A SUB1 EEF1G SMPD2 ACADL LMNA INPP1 HNRNPM THY1 LPCAT1 CHP1 ABAT WDR36 GNPDA1 RELA IGF2R TLR3 MPZL1 HCLS1 CLTC NFAT5 PPP1R15A BBS9 SCFD1 AP1M1 DR1 LIFR CUL1 AOX1 AP2A2 CSF2RB COL3A1 SOCS5 ARHGAP1 MRTO4 SEC11C GPD2 SF3B2 IRAK2 TBP ATP6V1A CTNNB1 PPT2 CYP27A1 CDKN2C NUTF2 KPNB1 DNAL4 IFNAR1 ME2 PLK1 ORC3 PRMT5 TNFRSF1A AP1B1 ARF3 PSMF1 COASY NDUFS2 CPSF7 EIF2AK4 PMM2 EXOSC2 ADAM17 ACAA2 LAMA4 TAPBP SPAM1 FKBP14 TP53 B4GAT1 METTL3 NOS1 ATP6V1F CHKA GNG10 PDPR FLNA PARD6G NOP56 FBN1 PTPRCAP WDR48 IRS1 TAF13 UCKL1 WDR3 HGS ORC2 GDI2 LRP5 MRPL27 GOT1L1 CYP2C18 FZD3 NOP2 ITGA3 ITGA6 CS RPE UMPS SYNJ1 DDB2 CD74 YIF1A DCTN2 LMO7 SORT1 ACO1 HSD3B7 UPF3A IMP4 LAMA1 ELP1 ECT2 ECHDC1 PSMD2 COL4A2 CTNNA2 RAD17 PNISR TRAF6 TXNL1 ATP5F1C SEC22B STX4 GSTM1 TYK2 EIF2S3 PPP1R12A NOTCH2 PAFAH1B1 MYL12A IL2RG ABR HERPUD1 SRP72 MCM5 RPS16 PTPRF SRP14 CREB3L2 EPS15 CDK5RAP3 PLCE1 DGKA OAT DHRS4 VAPA HSP90AA1 PRNP MYH9 SEPHS1 DPYSL3 PACS1 PNPT1 DAG1 BTAF1 MTHFD1 MTMR7 ACP2 PHKG2 PEX5 ACP1 EIF6 CCNB2 CTTN SUMF1 WAS TPI1 LTA4H PCYT2 FKBP5 GPAA1 APP EXTL1 IDH3B FURIN ABLIM1 PEX3 RFC1 SUV39H2 AMT SOCS4 TLR2 AMD1 NECTIN2 ALG10 ATG3 GDI1 ATIC SMARCE1 ATF2 BLZF1 SHC1 AAAS PROS1 CAMKK2 GPI PAF1 MLH1 RPL12 GUCY1B1 DYNC2H1 FYN HAT1 CBS CSPG5 SMC3 TNNT2 IFIH1 CAPZB PRKCH IFNGR2 SHMT2 LLGL1 FBXL3 EDEM1 CDH15 AK3 SMC6 HEXA PDE1B IL13RA1 NT5E HNRNPR MEN1 EXOSC8 LSM6 IMPDH1 ACADSB TADA2A CTDP1 FCGR1A PFKM EXOSC10 GTF2E2 JAG1 DHPS AGK LEF1 ADCY6 GLRX3 LDHB GSTA4 IGF2 SQSTM1 NUP42 RPL3L ARRB1 SF3A1 INHBA CTDSP2 IL6ST NOS2 SMAD3 DERA PICK1 ENTPD5 PPP2R5E LCMT1 NDUFS3 SRR NFKB2 NUP43 PDIA5 CRK XPO1 VASP FGF1 RPP38 POLA2 MAT1A NUF2 ARHGDIA AXL PLA2G12A OBSL1 MSN RHOF EIF3E STT3A HSPA9 MAX MECOM AGPAT1 CCS ATP6V1H PPP1CB PTPRR CTSD PLOD3 CYP11A1 GRK4 B4GALT4 GMDS ACOX1 ACACB SFRP2 HGF GPX7 COMP TUBA1A PSMB9 PSMA7 SGK1 VEGFB PLD1 NUP153 ACTN4 MED24 DDX20 GFM2 PHGDH COPS4 STT3B NMNAT1 SPP1 ANAPC16 HK2 E2F4 HLA-DRA KEAP1 CEP57 RBBP5 AGPAT3 CDKN1A SUCLG2 SPTBN1 CSNK1D PRKAA1 RPL19 CHKB LPCAT3 AK2 MCM2 EXOC3 PARVA PSMD10 CD47 ARAF BDH1 EIF3H MTFMT PFKFB4 TBL3 HNRNPA2B1 KRR1 CLDN5 EEF1A1 ITPKB POLD3 BAK1 GUCY1A1 ODF2 GGA1 COG5 SRD5A1 ASH2L ELK1 ASAH1 TAF9 SLC9A1 GEMIN4 PRKAR1A PIGM CTCF ICAM3 PANK3 APBB1 RPS26 PAPSS1 SMC1B CPT1A ENO3 EIF2S2 PSMB8 RAVER1 MDH1 DCP1A THRA PLTP CKAP5 ALDH6A1 RAE1 SEC61A1 NAGK DGAT2 CARS2 KARS1 METAP2 HNRNPU DLD HDAC2 CDK9 GPD1L DKC1 C4A PPID NMD3 RAB23 CYP51A1 CEP55 PFKL SDAD1 RRM2 PRKACB DARS1 DHTKD1 SMO SPHK2 NDUFB2 LAMA3 SF3A3 SHMT1 COPE ALDH1A2 ARHGAP10 VAMP2 G3BP2 RAC2 BLVRA SCCPDH PSMC3 PDGFRA BTRC MGST1 NNT SREBF1 SRRM2 NCSTN XRCC1 LAMB2 HACL1 GNB5 FGFR1 NRAS RPS14 SETD7 KIF5C GTF2H2 EPB41 ACTG1 VIM TUBGCP4 RPL5 ZMYND11 RPS6KB1 VCAN MEPCE GTF2A2 MRPL39 UGDH ASAP1 PLPP1 NUP188 PRKAG3 VCAM1 SBDS SSRP1 PCBP2 MAPT WIF1 CCT6A MMP2 NAGLU APOE BIRC5 IRAK1 CFLAR VARS1 RPLP1 PIP5K1A APC PRPF8 AK1 MT-ND4 EIF4G1 ETF1 GAPDHS MSMO1 PARP1 PLCG1 CDKN2B KAT2A SGMS2 NSA2 DLC1 ACTN1 ZYX FH SLK AMFR GET3 MT-ND1 CCNB1 HADH PIK3R2 BRD2 NDUFS1 NR4A1 PKM SF3B3 PLAUR TINF2 GSTA2 ITGB5 TUBA8 SMPD4 DCN PIGS CD3G NT5M RANBP2 ARHGEF2 CDC27 PKMYT1 FSCN1 CREB3L1 MT-CYB SPRY1 ACTR1A OGT ACHE PRPF31 PPARGC1A GOPC INPPL1 PPP1CA DHCR24 NUP88 ERCC5 FANCD2 ENPP2 RPL9 TKTL2 PYGB FBLN5 RAC1 YWHAZ CHAF1A PPP1R16B ITGB6 TCP1 ELOC SGMS1 CD55 IGFBP3 PTPN6 GNG3 B3GALT4 A2M SUGP1 NFKBIA F13A1 EPHA2 SDC4 GSS CLDN11 CLU TDP2 CEP43 RPL4 GINS1 COL5A1 SUPT3H HLA-DMB COPB1 COLGALT1 PDE1A ATP5MC2 HIP1 COL6A2 PAPSS2 NDN ACO2 RACGAP1 SYCP1 AHCY YBX3 EIF5 GATM SRSF7 CPSF2 DPM1 THBS3 NME7 PLXNB3 NUDT9 TIMP2 IQGAP1 PTDSS1 PRPF3 PYGL RPL6 PRND SNRPC RPS17 MAP2K7 OPLAH FGD1 HTT GTF2B SNRPD2 RPL15 HADHB WWP1 EIF2AK3 PPT1 SSH3 MAPKAPK3 ADCY10 PI4K2B INHA TLN1 ENTPD1 CAP1 ARHGAP36 CRTC1 NAB2 GNAS BECN1 RPL18A EXOC6 CD46 GNAI3 CYBA CLP1 CHDH EIF3J GGTA1 FOXO3 NUCLEOLIN CERT1 CLDN15 YWHAG CDK1 TPM2 GRK5 SRSF1 HSPA2 ODC1 F2R SQLE ATP5MC1 LONP1 CUL4B PFKP COL6A3 NBN CHPT1 EIF3D CTPS2 CDC20 SMC1A RNMT HIF1AN DNTTIP2 EXT1 DTL ADPGK SLC2A5 PTPRC NDUFA10 MYLK HADHA RPL3 SHC4 NUSAP1 KMT2D DDOST OLA1 ACLY FUCA1 ACADS JAK1 DCP1B MTMR6 SRSF3 SCLY CDKN1B MBD1 AIMP1 KIF5A TJP2 KIF3B RPL14 PRKAR2A TYRO3 TP53BP1 ARHGEF9 CD40 EIF4B STIP1 LCP2 STAT1 IKBKG PXN PRPF19 MMADHC EXOC5 SOCS7 NSF SMC4 ADH5 NR1H3 RPL30 RANBP1 IVD PGM1 AIMP2 DIABLO LAMB1 TUBGCP5 EPHX1 TIAM1 PIP4K2A CEP152 CXCL9 ATF7IP SETDB1 PSMD6 XPA P4HB RPS10 SRSF6 NXF1 MAGI1 PFN4 ENPP6 CSNK2A1 SMAD4 JUP HSD17B12 HMGCL ALOX12B MAP3K1 ITGA4 ENG VPS35 ASAH2 TPM4 BRAF MBTPS2 EZR ERBB3 LEO1 HSPA5 MAT2A CDC25C NUP160 ECI1 DHRS3 RCC1 MAPK14 HMGCR SPARC STK11 PLCZ1 SLC25A31 POLD2 ALG1 F11R TUBA1B PRDM4 FDPS NUMA1 SLC7A5 PDHX PAICS HK1 VDAC2 PSMC5 CD37 IGFBP5 RPS3 FADS2 FDFT1 SEMA4D GSPT1 AMPD2 PI4KA NDUFC1 HSF2BP USP8 SEMA3C RAB11FIP5 BDNF HSD11B2 ENO1 GLB1 AGPAT2 SUOX RLF CFAP20 COG1 MAT2B BPGM PDPK1 DDB1 PTPA SYCP2 PSMA4 AKT1 DGKD RDX MYH11 ISCA1 RPL18 KMT5C RFC4 PLAT CAP2 NDUFV2 NDEL1 EFNB1 PDHA1 POLB CD59 RTN4 ATP5F1B CCT3 ANAPC4 PPA1 CTBP2 GTF2F1 CD44 RPSA RPL13A TUBA1C PGD ATP6V1B2 BCL9 PSENEN PLCB1 LDHAL6B ICAM1 ASNS ARSG FBP1 GGCX ATP6V0D2 AURKA EIF3M PAIP1 MMP14 ATP6V1B1 CTNNA3 MAP3K20 UTRN DCAF13 GARIN5B ALAS1 RPL7 CDC40 LPL EIF2B5 MT-CO1 MSH6 PDK2 GMPS TKT APAF1 NUP50 TJP1 RANGAP1 ITPR3 PDK1 HPRT1 GFPT2 ROCK2 PIK3C3 NID1 SRSF11 IDH1 EPAS1 COPB2 HPCAL1 LARS1 GLUL ETFA AADAT SLC25A6 COPS5 RPN1 SRSF4 MVD ALAD COL5A3 UQCRC2 MTHFD2 PSMD8 TAF8 PCYT1A PEX19 DCTN3 PPP2R5B SUPT5H PARD6A ORC6 GAPDH PPP1R3C SACM1L ARG2 CDC5L CASP8AP2 SORBS1 CD247 PRKCD IK ADCY2 TUBB2A PAK1 MAPRE1 GSK3B STAM2 CUL4A MSH3 LRPPRC MAVS TPP1 RBPJ GPAT2 ASH1L POLR2B PRKAB1 GOT1 RNGTT PDE10A BCL2L1 PDE4A RHOJ CALM1 ATP6V1D IFNAR2 SH3GL1 FKBP1A CBY1 BHMT SEH1L CPAP STAT6 CNOT1 NCBP1 BGN TCEA1 FBLIM1 NME6 LGALS9 NEDD4L CAMK2D PSMA3 ETS1 SSR1 PSMD13 ADSS1 FBXO43 CNGA3 CHPF POLR3C CLGN RPN2 PIP4K2C DCTN6 ASL EIF4G2 ITGB8 CLN3 FUS STAG2 PDGFRB ALB APEX1 GOLGB1 PHOSPHO1 GABARAP SMAD2 GNPAT TXNRD1 AGL RAB5A PRICKLE1 ACSL6 TUBB6 SRSF2 NRP1 SRP68 NR5A1 PIK3R1 CDT1 CCND3 FANCL CEPT1 UPF1 GOT2 EXOC4 FLNB MAOA SPAG9 TMOD1 CYP2J2 RFK PGK1 NDUFV1 GNS ALDH1A1 NGFR RARS1 PPP4R1 ADIPOR2 LYPLA1 ALDOA PDE8B DCAF11 RDH11 KLHDC3 USP7 RAD9A SMARCC2 APTX RAD21 NEK2 TERF2 PPP3CC SUPT7L ST3GAL2 YWHAE DAD1 EIF3C ITGB1 NFATC3 DUSP6 RBM5 SYCP3 ESCO1 PPP2R1B EIF4A2 FEN1 GPC1 COL1A1 UGT2B4 DGKH IMPA1 RAB11FIP4 HNRNPF CCND2 ATP6V1E1 CBLB AZI2 ANXA2 STX7 FANCI RAP1B GALK2 NDE1 ARHGDIB TAF1B SF3A2 NOP58 PLOD2 SRC EIF4E FERMT2 GNL2 CLTA PIGP PSMA6 SSX2IP SH3GL3 ATP5PO NCAM1 OGDH FXN ATP5PB GIT1 THOC1 ACAT1 MMUT PRKAR2B APLP1 CCT7 IDUA JAM2 SNUPN GALNT2 BUB1B PISD CCT2 SEMA3B ACSL3 NELFE NUP98 RNF8 CLN6 DSC2 SRPRA LAMB3 ME1 NFATC4 ATP6V0E2 MRPL17 B4GALT3 AHCYL2 KIF20A MCM3 DDX23 PPAT GPX4 MAP1S RHOA HLA-DMA LGALS3BP IL2RB POR THBS2 ARSB CRBN LIPA PDPN XDH RPL11 HIF1A EPB41L1 NPR2 GRK3 PES1 WT1 G6PD MTHFD1L CSTF3 ACVR1 SEC62 DAO THBS4 NAT10 PDE6C

Column: Table_6.XLS-Tst_2_vs_Tst_1-Unnamed_6
Genes (1220): WWP1 GSTM1 CUL1 IL6ST PPARGC1A WDR3 MVD SQSTM1 DHCR7 HSPA2 EDEM1 ACO2 CRY2 P4HA2 AP1M1 PTPN6 GOT1 COPS4 NFATC4 HYAL2 NRP1 CAPZB ETFA ODF2 RPL19 INSR SGO2 FPGS ELP2 MT-ND6 TRAF1 PSEN1 ORC2 SMAD3 PLOD1 CEPT1 PDHB AGK GNL2 ATP6V1F MGST1 ERCC8 GNS CDC25C NUP160 ADCY6 COL4A2 STX18 ITGAV PIP4K2C VWA1 PRKAR2B ERBB3 ACAT1 COL5A1 MPDZ NDUFA9 CS GNPDA1 STK36 AURKA RPL15 CAPN1 CAPZA1 THOC3 VCP CCND3 SRP72 ACTN4 GPX4 PGD FKBP14 PIK3R2 RMI1 HK2 SUGP1 ACVR1 F2R RPLP0 NUMA1 GTF2H2 SH2B3 LIPA SAT1 DCTN2 SGMS1 YWHAB XRCC6 ROCK2 DYNLL1 B3GNT2 KCNMA1 GTF2B DGKD CAPN2 MMADHC BECN1 CDC27 FBP1 SYK GGA3 CSNK1G2 ACADSB CTNNB1 PLA2G12A ATP5PO ALB FUS NOXO1 COLGALT2 PLCE1 ATP6V1B2 PRNP DTX3L GUCY1B1 DDX23 ETFDH PPP1R3C COLGALT1 COPS3 ECI1 VAPB MAT2B NUP50 RAC1 COASY IDS ZEB1 PAFAH1B2 NDUFV2 HSD17B10 CDK9 CREB3L2 COL1A1 ALG10 SPHK2 PDE4A ACSL6 GPI IFNAR1 GCNT3 TPM2 ODC1 SMS ABCD2 RNF41 LDHB CYLD AZIN2 ME1 HNRNPU PDE8B KRR1 NR1H2 DERA CAT LIPE RBBP7 NOS1 RPLP1 EDNRA STT3A DYNC1H1 SF3A1 FADD LGALS9 CAMKK2 SRRM1 POLR3B CD3G VEGFB ELOC NEK2 ATG13 B4GALT1 MAX FH CTNNA3 EXOC5 RPS26 SMPD2 BPGM PPP1R13L THBS4 LAMB3 LAMA1 B4GAT1 DECR1 RRM2 ACSL4 STAM2 HNRNPM PPA1 RELA MDH2 DNM2 ACADL NOSTRIN ELN DGKA CDH13 ITGB8 CBLB ITPK1 GTF2H1 RPSA RPS16 DGKH VDAC2 DDB1 ADAM12 NPLOC4 RPL8 RAMP3 IL2RB SRP54 ALDH6A1 NDUFA10 KMT2C TAF1B PPM1B PRKAG2 TAF1D NAGK HLA-DMA CAPNS1 DDB2 MRTO4 COL6A1 GNB5 MT-ND4 NCOA4 CHD4 PSMD2 NUP98 AASS CHSY1 CTR9 HNRNPR RHOJ SNAPC3 UCKL1 ITPKB OPTN RARS1 DARS1 PRIM1 FLNB KIF20A ST3GAL2 AMD1 HTT MAGED4 ATF7IP TAPBP C1QA RAD9B TKFC ACACB MRPL27 ITGA4 UGDH RPP14 RPL14 PEX26 ITGA6 PSMC3 YWHAE RAB11FIP5 RAB11A NRAS NOP2 INSL3 PI4KA ATP6V1E1 ICAM1 ACTR1A APBB1 HPRT1 PDGFC PEX19 SDC4 ATP5F1B FYN PRKACB ULK2 APLF RPL6 SMC3 DLD PPM1A CPSF1 GNG10 NR5A1 SDAD1 RPL3 STX7 SMARCA4 GTF2F2 HNRNPA2B1 BTAF1 PCYT1A UMPS SMAD4 CHDH MPI RANBP3 XPO1 TDG PML PHKA1 EIF3E SSR1 SPAG9 SRSF7 THRA DCTN3 ECHS1 ARHGAP1 ADCY2 ATP5F1C CCNB1 ITGAM MT-CO3 UGP2 ACTG1 COL6A3 TAF9 DDOST POLA2 STRADA STAG2 RPL4 UGT2B4 GATB NCAPH PRC1 JUP POLR2B DKC1 DDX20 FDFT1 ACHE PIK3C3 UPF2 CD47 FZD3 ATG7 PRKAG3 COPG1 INPPL1 ALDH1A1 ALDH3A2 RETSAT CDC14A IQGAP1 GSTA2 NDUFV1 CPSF7 PSMD8 KMT5C DNAL4 PDE1A ABCD3 STIP1 GALNT3 SF3B2 PIGC DTX1 CLINT1 IFNAR2 HK1 PLPBP HSF2 NUP43 NF1 CD28 TYK2 GPX7 ATP6V1B1 C1GALT1 SHC1 CLTC NGFR CSTF3 NOTCH2 TLR3 SRSF6 RFC4 NR1H3 NCAM1 TKT SEMA4D RPS4X SMPD4 ATP6V0E2 STX4 VCAM1 TUBGCP4 ATF7IP2 SRSF4 CCNB2 MTMR2 NUP188 SORL1 SYMPK AK1 CDO1 BMS1 BIRC3 ADCY10 MAK16 RPS6KB1 UQCRC2 TPM3 PTPN5 TKTL2 SUMF1 CLIC1 BUB1B ST6GALNAC6 RCC1 TGFB1 PNPT1 MCM2 DTX3 PDK1 PPP2R5A RAPGEF2 TLN1 BRD2 RPL3L IKBKG BTRC MMAB M6PR CDKN1A MEMO1 MAT1A BCL2L11 DPM1 PSMD10 APAF1 CHAF1B CNTFR RAE1 EIF3C IFNGR2 OR2D2 PIGP AAAS IGFBP6 OAT PAPSS1 AHCY RCHY1 CLP1 CCT6A GTF2A2 HADHB PKM TGFB3 SCLY CDC5L SRD5A1 ENO1 PSMD6 RPN1 DCP1A MRPL39 RAP1B TJP2 POR ROCK1 PROS1 PXN USP1 RPL5 ADH5 HERPUD1 IMPA1 ENO3 MAT2A SPARC PDIA3 CDKN1B RPS14 EIF6 CDC37 EXOSC2 RHOF CD63 C3 HEXB C4A HSPA5 PYGO1 NDUFC1 SPDYA RBPJ SUV39H2 HIF1A COL1A2 VIM SOCS4 NUCLEOLIN MAP3K13 ICAM3 CD34 LPL IGFBP3 GPAA1 PAF1 HSPA1L AGPS VNN2 PNN ENTPD5 MCM4 TAP1 LRP6 MYL12A BBS2 ASL TBL1XR1 SEH1L KMT2A ATIC RBBP5 TNNT2 PLCB1 ACAA2 WDR36 PIAS3 RANBP1 ACSL3 SPTBN1 IGF1R ARCN1 ACTN1 TPR PTCH2 MBTPS1 LCMT1 DOCK1 DNTTIP2 GARIN5B PLK1 NT5M GUCY1A1 PTPRC MCM3 CLTA EPN3 COPB2 LMNA BUB3 FANCD2 SF3B3 CNBP MAOA GALNT1 NUP42 PCM1 CEP43 ENTPD1 PCBP2 MECOM ACLY EXOSC8 LAMA3 PPP1R12A CD74 GALNT11 PDHX MDH1 EIF3D CTSS GTF2E1 HGF NDUFS1 PPP3CC PDP1 VEGFC AIMP2 COG2 ATP6V1C2 EPHA3 PSMA7 STAR UFL1 EXT2 FLNA RDH11 BHMT GNAS PPT1 POLR3C ARHGEF2 PSMF1 SUPT3H TBPL1 XYLT2 ARNT RAC2 ARHGAP36 AGL BBS4 PHF21A PDE10A COG1 SMU1 ERCC5 SYCE2 NECTIN2 LMO7 PICK1 BCL2L1 LDHAL6B POLD2 ALDH9A1 TUBA1B CD2AP PCYT2 SC5D PLOD2 PDE6C PIGT RNMT RASSF1 ITGB5 ITGB6 OGDH ARAF RAB11FIP4 ALOX12B TACC3 MYH11 SLC6A8 AKT1 CSF2RB STAG1 PIK3R1 SHMT2 DYNC2H1 SHBG IGF2 ATP5PB GSTO1 ST3GAL4 AADAT ISYNA1 CYSLTR2 IGF2R PLCG1 C1QB CD40 ATP5MC2 RNASEH2A NAT10 HSP90AA1 PDE1B AMPD2 PAIP1 EXOC1 SRSF1 AK3 DPYSL5 FSHR NDUFB2 NELFE CD55 PTDSS2 DAO HADHA NT5E SEMA3D DSN1 POLD3 PLK4 PTDSS1 CTPS2 CHKB COL3A1 JAK1 GSK3B COL6A2 GET4 FADS2 TPP1 HGSNAT HHIP AGPAT3 PARD6A EXOC6 SRC PFKL PPP1CB PIAS1 CRK WT1 ACOX1 PTPRF CLU MSH2 LYPLA1 DPYSL2 ABAT AARS1 CTDP1 JUN MTHFD2 PSMA6 CYP17A1 MKNK1 IRF9 SDC2 SNAPC2 NECTIN3 HSPA1B GATM MRPL17 F13A1 CALM1 VPS26A MTFMT TBP SLC25A6 NFKB1 ACE FAN1 NDUFS3 HLA-DMB ARHGAP5 ENPP1 GINS1 RPL18A BCAT2 PPP2R1A ATP6V0A1 RFNG CLIP1 SYNJ1 CPT1A LPCAT3 EPHX2 SMAD2 PRKAR1A KMT2D PRKAB1 MYLK CLDN5 NOP58 TUBGCP5 GEMIN7 GRM1 F11R PSMA4 SLC9A1 NNT HSPD1 SGMS2 GGPS1 AP2A2 MAPK14 SORBS1 RGS3 PPAT FOXO1 DIS3 GNPAT CAP2 ACBD3 GNG12 DLG4 HDAC2 SRSF11 DLST ITGB1 EIF2B5 SMC1A XRCC1 NCKAP1 BAG4 GPD2 GALM USP7 PPP2R5B SYCP1 NFE2L2 VAMP8 MYH9 DAXX LRPPRC TUBA4A DHRS4 FRS2 PGK2 TIAM1 SRP68 MMP2 BRAF PYGL MAP3K20 NCBP1 SETD7 ABCG2 CCND2 LAMA2 PYGB PGM1 ENPP2 SPRY2 TADA3 CDT1 GSS CSNK1A1 IRS1 SMO ATP6V1D DHCR24 PRKCI TP53RK THY1 THBD CLN3 SLC3A2 SRR AP1B1 CTNNA2 EPAS1 COPB1 PSAT1 NTRK2 RPN2 ARRB1 GNG3 PSMB9 PSMA3 NXF1 ARPC2 ORC3 SEPHS2 EIF4B XPA ETF1 SMC1B LAMB2 EGFLAM STX8 ABLIM2 EXOSC4 EIF2S2 ARHGEF12 SENP1 CLN5 LDLR P4HA1 RPL7 ARSB SYVN1 PFKFB4 EEF1A2 DEDD GNAI3 SMPD1 ADSS1 ZYX NMD3 MTOR BUB1 DBF4 CTDSP2 E2F4 CD44 CD3E ATP6V1H OGA GSN CDK1 ALDH7A1 CUL2 PUSL1 PROX1 PLCZ1 CYP11A1 IRAK1 EZH2 PSMC5 CLPX GEMIN4 NOS2 CYP27A1 MSN MCM6 UBA3 PI4K2B SHC4 RPGR EIF4G1 SBDS SH3GL3 SEC63 CDC20 NSDHL NDC80 EIF4A2 SGCE PRKCQ MAPT CYP2C18 IDH3A RHOA NEDD4L MED1 FCGR1A F13B TLR2 SUCLG2 CEP164 SMARCA2 CHPT1 TAF13 SUOX PARP1 ATP5F1A GOT2 CNOT4 TPI1 PEX12 APC UFD1 CEP57 PAK1 MAGT1 CLDN11 RPS10 RACGAP1 HNRNPF VDAC3 RPL18 MBD4 MBD1 IL13RA1 CXCL10 RPL13 TUBA1A ACADM GOT1L1 MMUT CCT5 SUPT5H MTHFD1 PLA2G4E CAMK2D MAGI3 RANBP2 MAP4K3 ATM GTF2F1 GMPS B4GALT3 PLPP3 GNAQ MT-CO1 LCP2 B4GALT4 ITGB2 PAICS VDAC1 SHMT1 NCK1 MAP3K1 CYB5R3 IARS2 ME2 RANGAP1 RPGRIP1 LRAT CHP1 PIP4K2A TGFBR3 SART3 ATR MTHFR FSCB SCARB1 AOX1 STAT1 AK2 CYP2J2 VASP PDIA5 GSTA4 CSNK1D NMNAT1 NUP153 SF3A2 STX2 TERF2 DCAF13 DUSP3 SST LMBRD1 KARS1 HMOX2 EIF4E IDH3B LARS1 PES1 GORASP2 CCT7 METAP1 ITGAE SMG7 TRAF6 PAFAH1B1 PDPK1 LSM6 ATF4 GBE1 EDC3 TCEA1 PPID RPL13A GTF2E2 NFKBIA UTP18 MMP14 MSMO1 HMGCL MCM5 NDUFS2 TERF1 GNAI2 IDH1 RBM5 ARHGDIA RPL11 STK11 NOP56 CSNK2A1 SEC61A1 CD247 PSENEN GSR OPLAH B3GALT4 G6PD SDHC APLP2 EZR ACER3 PRPF8 FBXW11 PLPP1 ECHDC2 DHPS VAMP3 CHKA HLA-DQB1 HSPG2 EIF5 SQLE YWHAG PDGFRB TMOD1 SMUG1 TADA2A TUBB2A PLXNA1 ARHGEF1 GAPDH GPHN POMGNT1 GALNT16 EXTL1 GPD1L DHRS3 PRKCD MT-CYB CCNH AHCYL2 PLCD4 SPP1 TAF8 TJP1 SRSF3 CPSF2 PDHA1 CTCF SGCB ATP6V0D2 SF3A3 SRP14 CENPF EXOC4 LIG3 LIFR AGRN CCT3 DNM1 PPP2R1B STX6 COL5A3 ATP6AP1 OR10A4 ASH1L UPF1 TP53BP1 SEC11A GAPDHS COPA PLAUR ALG6 RPL9 RPS3 GPC1 FGFR1 FBXO43 EIF3H THBS2 CDC7 UAP1 DERL1 WAS SH3GLB1 MAVS LEF1 SOCS7 NR3C1 NME7 GOPC PDGFRA SNRPD2 TFDP2 GMDS GLB1 MAP2K7 ASAH1 PLD1 BACE1 SMC5 PLXNB3 FBLIM1 ARHGAP15 ANGPTL4 ABCE1 ST8SIA4 ALDH1A2 NPR2 ARHGDIB APEX1 GK SSR3 SCNN1A PIGN EIF3A VAPA ALDOA LTBR RAD9A AGPAT2 BIRC5 BLVRA GPAT2 TUBA1C NDE1 JAM2 SRPRA TUBA8 MT-ND1 PRKAR2A IDUA DAD1 ALAS1 HSD17B3 KLHDC3 CDKN2C SOCS5 MLH1 GRK2 KIF23 YWHAQ CCT4 TP53BP2 SPRY1 DGKE NUP133 SNRPC MTHFD1L ACADS SFRP2 PPP4C DNM1L CCT2 PPP1CA BPNT1 DSG2 CTSB ENTPD4 PIP5K1A APP SRSF2 TBL3 DAG1 CFL1 GLUL MEN1 NCOR1 SSX2IP EIF2S3 TOLLIP GDI1 FGF1 NSMAF COMP FKBP8 SNUPN PAN3

Column: Table_6.XLS-Tst_3_vs_Tst_2-Unnamed_2
Genes (348): CYP51A1 PEX13 SRSF2 SMC6 COL1A2 NDUFS1 RBM42 LIAS MMUT DDX23 WT1 RPN1 GPI NDUFB2 SRP68 SCLY DPYSL3 RACGAP1 COG5 BTAF1 SH3GL3 ADCY10 NDUFA10 MT-ND4 MSH6 PSMD2 GNPDA1 BIRC5 MT-ND5 CDKN1A MOCS2 PLPP3 MCM5 AP1G1 STT3A ACO2 KIF5C IQGAP1 ATP5F1A ACTR3 ECT2 PFKM SUGP1 C1S SETDB1 CGN GOLGB1 TXNRD1 MAX ACSL6 LONP1 ALDOA GNAI3 BLVRA SUPT5H DIABLO AHCTF1 SSR1 PHOSPHO1 AKT2 PI4K2B RIPK1 HPCAL1 PSMD6 PPP2CA GTF2F2 TUBA1A RPL7A SERPINA5 CPSF3 BCKDHA PFKFB4 CLTC HADHA GFPT2 CDC5L NUP107 USP7 CEP152 EIF4G1 MAPRE1 GAPDHS ACAT2 SNRPD2 STIP1 PRPF8 IMPA1 ENO1 ENO3 KAT2B PARP1 EPHX1 ODF2 PES1 VPS35 TKTL2 ALDH1A1 SDHC C4A CKAP5 ODC1 NFATC3 ATIC EIF4A2 IGF1R RALB AGPAT2 FUS COPS4 CEP57 GMPS SHC4 CAST CNOT1 TLN1 DGKH RAD21 NELFE ARHGAP10 CTNNA1 TXNL1 AKAP3 ACTB RANGAP1 HADHB EIF2B5 NOP56 PI4KA TBP PRMT5 SF3A1 PFKP NUP42 CARS2 SPARC SF3B3 RRM1 BDH1 SUPT16H STAM2 ACAT1 ELP1 ANAPC4 ILK TAF9 TUBA1B ATP6V1A EXOC5 COPG1 PSMA4 PPP2R5D LEO1 MRPL39 MT-CYB CCT5 UQCRB PPP1R15A WWP1 DCTN2 CFL1 RLF PARD3 HSPA2 HSP90AA1 PDE10A WDR36 ACLY XPO1 BBS4 IARS1 CD74 PKMYT1 SDAD1 SORBS3 CALM1 PDHA1 CLU SNUPN TPM4 PDK4 SEC61A1 HNRNPU PGK1 GMPPB ACADSB PLK1 BCAT2 PAF1 CPSF2 LAP3 ACAA2 SPAG9 GART GTF2H1 CDC40 EHD1 EIF5 DGKA FBP1 SGK1 CCT7 KIF23 HNRNPM CCNB2 MAT2B CDK1 JAM3 PPP1CB CTNNB1 WDR48 CCT6A COL4A2 HSPA5 ACTR1A PRPF31 GATM NT5E POLA2 POLD3 PPP2R1A SUPT6H NDUFV2 AGO3 AP1B1 ETFA XRCC1 CLP1 OGDH CHKB BBS7 GNB2 HK1 NDUFA5 GEMIN4 CLPX LDHAL6B HNRNPF CEP55 MGAT4A ITGA9 GOT1 AMD1 NECTIN2 OS9 HSP90AB1 EIF3C APP RANBP2 MYH11 ANAPC5 ENTPD1 NEK2 NEDD4L PDE4A RPS18 CPSF1 PLCZ1 CYP2J2 DR1 MT-CO1 HNRNPR EIF3H NUDC PIAS2 PRKAR1A SHMT1 LEF1 KPNB1 TOM1L1 NXF1 POLB TRRAP PRKAR2A SRSF6 RAB7A NUF2 MBD1 RAB3GAP1 GUSB HGS GSTM1 CYLD CTSD PDIA5 POLR2B BUB1 ALDH18A1 APC STAT4 MDH1 EIF3M GAPDH APEX1 PDHX RAD17 COG1 RBM5 COPB2 GPAT4 ALB MAP3K7 UGT2B4 PEX5 HMGCR GTF2F1 SEH1L SENP2 SRSF3 PTPN1 ACO1 ALDH2 CCT8 PKM ADSS1 CYP11A1 CYB5A AURKA MLH1 LTF AIMP1 NOP2 MT-ND1 AGPAT3 OAT MTMR6 KLHDC3 OLA1 EIF3D CS OAZ1 ALDH1A2 UQCRC1 PISD AGPAT1 RNGTT LSG1 BLZF1 ME2 GNL2 MSMO1 DBF4 PDE1B CSTF3 CCT2 P4HB VARS1 LAMA4 NFS1

Column: Table_6.XLS-Tst_3_vs_Tst_2-Unnamed_5
Genes (323): MMUT IARS2 SOAT1 SUPT3H OAT ENTPD4 GEMIN4 DGKH MGAT2 EIF4A2 AGO2 PES1 NCBP1 SUPT16H TAF9 AARS1 ODF2 GTF2H1 CSTF3 PLCD1 ELP2 ETFDH TRRAP IDH1 CDH13 MRPL39 CLP1 GAPDH TOLLIP BCAT2 SRSF3 HNRNPU CDC37 SRSF2 PRKCQ XRCC6 SDAD1 PKM ATF7IP2 TLN1 NEDD4L ALDH2 ACTB UGT2B4 SYVN1 ALDOA MBD1 GNAI3 GNS CYB5R3 ALDH1A2 STAR CDC14A ATP6V1H MDH1 MAK16 ECHS1 SAT1 ACAA2 GPI SUGP1 RAB8A AOX1 CTR9 POLA2 GOT1 HSP90AA1 BTAF1 PI4KA BCKDHA CTNNA1 FGF1 PRNP HK1 ADSS1 CAPNS1 AKT2 POLD3 MBD4 RBM5 MT-CYB NECTIN3 DYNC1H1 LMBRD1 CCT8 PFKFB4 GPX3 EIF5 ME2 FSCB RANGAP1 PPP2R5A NUP42 ACADSB BIRC2 CALM1 NXF1 CS PDHA1 AIMP1 SUPT5H PRPF8 ANAPC5 OAZ1 PEX5 STAM2 TBL1XR1 ALDH18A1 ALB NECTIN2 CDKN1A ALDH1A1 MT-CO3 COPS3 COPA GMDS MAT2B PDIA5 MYH11 EIF3D SC5D APP PLPP3 PI4K2B STAT4 CLPX EIF3C DBF4 SSR1 MCM6 LIG3 PLK4 PLA2G12A PNN CPSF2 SNAPC2 PCYT1A NEK2 VPS26A SF3B3 FUS DNM1L IGF1R CCT5 GSTM1 CYP17A1 ACTR1A BLVRA RACGAP1 MT-ND6 LIMK2 SNRPD2 MT-ND1 CDC5L STIP1 DNAJA1 VCP ATR CDK1 DDX23 MAT2A LDHAL6B NOP56 ITGB1 ALDH9A1 HNRNPR HNRNPM SDHC AGPAT3 SRSF6 RPN2 CNOT4 NUP107 C4A RANBP2 ARPC1B DGKA PGK2 RANBP3 PDE4A XRCC1 KIF23 CTSB GORASP2 RPL7A GTF2F2 NDUFA10 MDH2 USO1 GTF2F1 PROS1 APC CCT2 GAPDHS ACO2 CEP57 INSL3 RAB11FIP4 SMC5 BUB1 SCNN1A FBP1 AURKA CENPF POLR2B BIRC5 NOP2 NARS1 NDUFV2 JAK1 ENO1 DPYSL5 C3 EIF3B GPAT4 NELFE ITGA9 EIF4G1 DYNC1LI1 DHRS3 RIPK1 MAX SF3A1 COG1 PLK1 SRP68 HADHA ACAT1 MT-ND4 UTP18 HMOX2 CTNNB1 NDUFS1 PPP2R5D DNAL4 AGPAT2 PREX1 LHCGR APEX1 MLH1 PDHX NT5E NDUFA5 RAB11FIP5 CCT7 COPB2 BMS1 ATP5F1B ATIC HSPA2 CHP1 ISYNA1 SPARC PARD3 WDR36 BBS4 WDR12 PRKAR2A HNRNPF RIOK2 BBS7 MT-ND5 FDFT1 DCTN2 CPSF1 JAM3 PAF1 TUBA1B SYMPK POLR3B ENTPD1 MASP2 GSK3B SHMT1 CLIP1 TACC3 RPGRIP1 HADHB SNUPN KLHDC3 ADCY10 TBP GNPDA1 CFL1 RAB3GAP2 GMPS LONP2 UQCRC1 PPP3CC PCM1 EIF3H SH3GLB1 PPP2R1A MT-CO1 PSMA4 APLF BUB3 DERL1 STT3A PSMD2 USP1 RPL4 TKTL2 SORBS3 EPRS1 LIPE PSEN1 CPSF3 CCNB2 NDUFB2 MCM5 PSMD6 PLCZ1 PDK4 SEH1L PPP1CB XPO1 TMOD1 MSMO1 ACLY COL1A2 SEC24A CCT4

Column: Table_6.XLS-Tst_4_vs_Tst_3-Unnamed_2
Genes (353): POLA2 CPAP TBP NFS1 ALDH18A1 C4A RPN2 AAAS GUSB NDUFA5 COPS4 UQCRC2 SUPT16H SMC4 CHKB RAB7A PRKAR2A SORBS3 ATG12 ORC2 EHD1 PKMYT1 TPM1 MT-ND4 CCT2 MAP3K7 ENO3 BUB1 NDUFA10 ABAT NFATC3 ARHGAP10 SUPT5H EHMT2 DR1 RPSA FYN HSPA2 DCTN2 PDE4A RHOV RPL7A EIF4G2 CCT5 KPNB1 RPGRIP1 YEATS4 ATF7IP RPS18 RPA1 TAF9 CEP152 DDX20 CPSF1 ITGA9 SMARCA2 PPP1CC NR1H2 DYNC1LI1 BRD2 PYCR2 COG5 CTNNB1 BCKDHA RDH11 CSNK1D ADSS1 HSPA5 CDC40 ARHGAP29 CYP11A1 BBS7 MT-CO1 PAFAH1B1 CTNNA1 HSPA9 VARS1 F11R APP PAF1 COPB2 CCT3 CSTF3 GOT1 ANAPC4 THBS4 CLPX ADCY10 GNAI3 CPSF3 CSTF2T SDHC TSR1 KAT2A MLH1 DYNC1I2 ASNS GOT2 CS SHC4 GEMIN6 ENO1 EIF2B5 RCC1 E2F4 PTDSS1 ALDH1A2 LARS1 SF3B2 ACADSB NAT10 SMC6 MOCS2 CIAO3 PDE1B LIAS RNGTT SUGP1 NUP85 HSD17B4 ACAA1 LDHAL6B TXNRD1 WDR48 AZIN1 HMGCR PARP1 KIF3B MCM7 TUBB4B SRSF6 ENTPD1 SRPRA RAB8A EXOC3 CDH2 ACAT1 USP7 NCSTN PFKM PLCZ1 SDAD1 CLDN15 SERPINA5 AGPAT1 CCT8 PHOSPHO1 BUB1B UBA5 CCT7 GINS1 PRKAR1A GATM AMD1 KIF23 GEMIN4 GSTA2 OAT GNL2 ECI1 ACO2 NEDD4L SSR1 SF3A1 EDEM1 CEP55 SEC61A1 OCRL ACTR3 GPI BDH1 MSMO1 SNUPN CAST NDUFS2 IARS1 HDAC2 GTF2F1 MMUT CAPZB EPHX1 DPYSL3 NUP50 NT5E DDX23 NUDC CLP1 CLU FUS NUDT9 TUBA8 EIF4A2 TUBA1B MTMR7 COPG1 STIP1 ODF2 CYP51A1 EFTUD2 PISD TUBA1A STT3A UCKL1 BLZF1 MSH6 RLF HEXA MT-CYB PPP2R1A LEO1 XRCC1 DHCR24 ERCC2 SPAG9 ATP5F1A ALAS1 CCNB2 ACTA2 HADHA NELFE PHKG2 EIF4G1 TLN1 PIP5K1A MTMR6 EIF3E SUPT3H TOM1L1 PDHA1 MT-ND1 EIF4E BTAF1 PLK1 GAPDHS MCM4 HNRNPR GTF2H1 FBXL3 GOPC RPN1 ACTG1 ERCC3 PKM PLPP1 CCT6A CYP2J2 HIP1 PI4KA GFPT2 ME1 RHOA WWP1 IDH3G DGKH CKAP5 AKAP3 PFKP ODC1 PDHX SPARC TFAM HSPD1 UQCRB HMGCS1 STAT4 BHMT VPS35 NEK2 NAE1 BCAT2 SRRM2 CPT1A SCLY HGS ALDH1A1 TTF1 STAM2 SMAD2 ACTR1A NUP43 AGPAT3 CEP57 NDUFS1 COL6A2 PES1 IQGAP1 ALDOA ISCA1 C1S PSMD2 COG1 CD74 NUP42 RBM5 SMARCE1 LAP3 PRPF4 PSMF1 MBD1 PRKCD AGPAT2 SRP68 FBP1 PGM1 AMFR COPE GPAT2 MCM5 ACLY COPB1 SF3B3 DNTTIP2 NOP2 BLVRA SNRPD2 NDUFV1 KLHDC3 COL4A2 PGK1 MAPRE1 ATP6V1C1 HSP90AA1 PI4K2A HK1 APC RABEP1 FANCL ACO1 TCEA1 SF3A3 IDH1 EXOC5 GAPDH GDI2 WT1 IGF1R CFL1 ITGB1 ACSL6 ATP6V1A GMPS HNRNPF RAB5A POLR2B PIK3C3 COMP GPX5 NEDD1 LYPLA1 KARS1 CD47 RAE1 BECN1

Column: Table_6.XLS-Tst_4_vs_Tst_3-Unnamed_5
Genes (347): TFB1M IDH3G JAK1 USP1 MIF4GD OAZ1 GEMIN4 SRSF6 ATP6V1C1 PDK4 RPL7A HSP90AA1 TUBB4B PRKCD PSMF1 SRRM1 C4A LONP2 AARS1 TOLLIP BBS2 CCT4 TPM1 MT-CYB AAAS PI4KA BMS1 ITGB1 NRBP1 CAPN1 ATP6V1B2 ATP5F1A SUPT5H BCKDHA DYNC1H1 OPLAH ENTPD1 EIF4A2 CSTF2T CCT7 NAT10 BECN1 SNUPN SORBS3 DGKA TCF7L2 NFS1 MT-CO3 GPAT2 TACC3 SMAD2 TKTL2 CLTC ACO2 ALOX12B PIK3C3 NARS1 RPA1 GTF2F1 ME1 GATM XRCC1 PDP1 LIPE RACGAP1 RAB5A HSPA2 ENO1 CS HK1 MMUT COPB2 DDX20 GSN C3 OAT NOP2 LHCGR CSTF3 LDHAL6B UFC1 CCT8 CTSB OCRL SF3B3 LARS1 SNAPC2 CAPZA1 COPS3 SMARCA2 ACAA1 SPARC COL6A2 NELFE COMP FUS PLPP1 MCM4 RPN2 NDUFA10 SSR1 HADHA TFDP2 POLR2B PRKCQ PPP2R1A ALDH1A2 SRP68 DHRS3 HSPA1L SUGP1 PPP2R5A GORASP2 ARHGAP5 HSPA1B PLCZ1 STT3A APC F2 CPSF1 ATF7IP2 BTAF1 SYVN1 FBP1 STAR KARS1 GTF2H1 SNRPD2 LPCAT3 ARHGEF2 EFTUD2 CSNK1A1 TAF1B RPGRIP1 CTNNA1 PI4K2A FSCB HERPUD1 LAP3 ACAT1 TUBA1B PDE4A DHCR7 LIG3 SORL1 MSMO1 AOX1 ARPC1B RBM5 GOT1 GAPDH MBD4 NEK2 UQCRC2 EDEM1 NUP43 MASP2 RGS3 DDX23 MLH1 KIF23 HDAC3 GPX5 PPP1CC SH3GLB1 ALDH1A1 PRPF4 ITGAV HMGCS1 RAB8A RPGR GNS ATG7 CYP17A1 PPP3CC KLHDC3 PAFAH1B1 EXOC5 COG1 USO1 TMOD1 ODF2 MCM5 EIF3E FYN COPB1 GPX3 PLK1 ADSS1 HSPD1 ENTPD4 ACTR1A PES1 CCT5 PI4K2B ARPC1A NUP50 SF3A1 PRNP DERL1 GEMIN6 NCBP1 GMPS ERCC2 CLDN11 ORC2 GOT2 CTNNB1 BUB1 RPSA FANCD2 TLN1 ADCY10 NUP85 SDHC EIF4E TADA3 ACLY ALDH9A1 CSNK1D ALDOA ARHGAP36 PSMD2 IGF1R RHOV APLF MCM6 CDC37 CEP57 FBXO43 PRPF3 NOC2L INSL3 PRKAR2A ACTG1 TTF1 MT-CO1 CAPNS1 PTDSS1 SCNN1A CCNB2 CLPX STAM2 GINS1 SDAD1 BCAT2 NT5E ACER3 MT-ND1 GSTA2 RAB11FIP4 COPA MTMR2 HNRNPF TAF9 COPG1 DGKH AGPAT2 CDO1 CDH2 SRPRA HMOX2 SMARCB1 CPT1A GK RBL2 MAT2B STIP1 CDC14A NDUFV1 DYNC1I2 PDHX NCAPH CDC14B EPRS1 BUB1B SF3A3 GAPDHS SAT1 EIF4G1 PAF1 CDC5L CPSF3 RANBP3 TBP MT-ND4 PPM1B ALDH18A1 RPL4 HNRNPR DPYSL5 DCTN2 EIF2B2 ITGA9 ACTA2 ERCC3 PKM PSEN1 ACADSB PLXNA1 ALDH3A2 CHP1 PLK4 TBL1XR1 BUB3 IARS2 FDFT1 POLA2 PDHA1 NDUFS2 CCT2 GPI MT-ND5 SMC5 F11R THBS4 RAE1 CLIP1 TUBA8 DYNC1LI1 MTHFD1 VPS26A NDUFA5 GPHN IDH1 DHCR24 MAPRE1 SF3B2 CLP1 CYP11A1 NDUFS1 XRCC6 APP ECHS1 CFL1 PIP5K1A MPI SUPT3H PGM1 CCT6A RPN1 LIMK2 CDH13 MSH5 NUP42 MBD1 DLST
